Paper: PMC3874809
Gene lists read by software from the paper's tables and supplementary files (Rummagene). Names were converted to human gene symbols, whatever the organism studied; row order is not kept.

Column: NIHMS341990-supplement-10.xls-Shared_d42m1_H31m1-Supplementary_Table_3_Genes_Mutated_in_H31m1_and_d42m1
Caption: nonsense, 3 nonstop and 123 splice site mutations (Fig. 1a, Supplementary Fig. 3 and **Supplementary Table 1**)
Genes (694): SLC4A5, SYNJ1, GRIK4, SLC35A5, OTX1, ARFGEF2, FAT3, RIMS1, CACNA2D4, ARHGAP32, ARID4A, CPN1, COL2A1, POLR1A, STOM, ADGRG5, TOX2, NTN5, DNAJB5, NMD3, LAMP1, RHCG, SLC39A12, SNRNP200, SYPL2, CACNG5, PLCG2, IGFBP2, CARD6, WHRN, MUC5AC, CNTN2, POFUT2, SLC44A1, GLI1, MYO5C, BCAR3, CHRNA3, CREB3, CELF4, NTRK2, ISG20L2, CHGB, TMEM132D, SVEP1, PDIA6, HINT2, HYOU1, TPBG, PCDH17, DSCAM, PCDHB5, PIK3C2G, AFF4, HEPHL1, ASCC3, PTCH1, ROBO2, UTF1, EPPK1, DSP, MSH3, ADAMTS20, FGD6, CSMD1, XYLT1, SLC6A11, KNTC1, PIGO, SLC4A7, COL4A4, CSNK1E, NOD2, LRRC7, ALPI, STAB2, DOCK3, ZNF423, CAMTA1, LAMC3, PKD1L2, HIVEP2, C4B, WSCD1, IQGAP2, DCSTAMP, DLG2, COBL, NEK1, PIK3R5, ZBTB16, SCN1A, HKDC1, GUCY2C, CACNA1E, DLGAP1, COL9A2, CSRNP3, CDHR3, DIP2A, TBC1D4, DAGLA, FANCD2, SPATA22, SLC4A4, KIF26A, COL5A3, NUP210, MTUS1, MYH14, PADI3, TRIM68, URB1, PTPRZ1, ARHGAP30, ODAD2, FBXO41, PHF20, NR2C1, LRP2, KAZALD1, HCN4, CLTA, DCC, AIMP1, FRMPD3, UNC79, MAPKAP1, HIVEP3, DCAF12L1, BAZ1B, GPD2, SLC2A6, SERPINB12, CAMSAP1, POP4, TLN1, NUP133, CNTN3, UBR2, SLTM, TIAM1, ADAMTS15, CELSR3, KRAS, CNTN6, HYDIN, GP2, PSMD8, PLCE1, PTPRS, PCDHA11, DOP1B, MELK, FLG2, ACAN, MYH13, SALL4, GLIPR2, PRX, KIF12, ADGRG3, CRB1, PCDHGA11, BMP3, PTPRJ, CPNE8, OTOF, ZFP30, PLEKHH2, SLC15A2, CACNA1H, UBE2J1, ATP7B, COL11A2, FSIP2, OVCH2, DCTN3, CFAP57, CHRDL2, CDH23, CIITA, SAXO1, GOLGB1, TLR5, NKX1-2, TPM2, KANK1, BZW2, GUCY1B1, LRIG1, TRIML1, MYOM1, DAAM2, KIF19, RBM20, LIMCH1, RECK, SLC10A4, COL7A1, RTN4IP1, HAUS5, SELENON, NRXN1, AKAP3, PREX1, NUMA1, TCHH, ITGA3, MUC19, GRIP1, ESPNL, ZFYVE9, CORIN, LILRA6, POLRMT, SRGAP1, OSBPL11, VIPR2, XKR4, POU3F3, GIGYF2, DIDO1, MEP1A, NME1, KCNC4, EPHA10, HMCN1, FHAD1, KMT2C, GABRB1, PKD1L3, PPFIA4, DSCAML1, CDH22, APOB, PBXIP1, KCNK13, ATP13A5, SACS, ABCA4, CASZ1, CACNA1G, GPD1L, IFT172, FAM111A, OBSCN, PAPPA2, CARMIL2, MTNR1B, MLPH, DCDC1, METTL17, TIE1, COMP, RFX4, ATG2A, ASPM, RRAGD, SHOC2, ANO2, KLHDC7A, CCDC158, RNF123, RPTOR, TECTA, FBXO40, ZC3H18, RHBDF1, TLE1, MYO6, CUX2, ACO1, TRPM7, EPM2AIP1, KIF15, GALNT6, PDCD1, ALS2CL, LIAS, COG6, KBTBD11, NCKAP5, GPR153, PLEKHF1, NPR1, PRPS1L1, STX3, CACNA1I, TRAPPC9, OTOG, F13A1, TDRD9, CACNA1B, NPFFR2, CACNA1C, CD101, THBS4, GABRB3, GPR83, UBASH3B, MRC2, FREM1, SORL1, DTX1, ANKAR, RYR1, CDC6, MYH4, MAP3K10, AGRN, EXTL3, LRRC25, DNAH5, INTS10, ANGPT4, LRP1B, MYO7B, TNXB, RIMBP3, NBEAL2, HUNK, EHBP1L1, SCN8A, SPATA20, KLB, ACTRT2, HPN, PCDHGA2, MAGEB2, GJA4, MEGF8, SPATA2, KCNQ3, TADA2A, NID1, SCN5A, MCM3AP, SGSM1, AVPR1A, KCNH5, AQP12A, RIMBP2, TESK1, AFF3, NF1, GBA2, C2, INO80, KCNN1, RSBN1, CLPTM1, CRB2, GSTM1, SOST, SI, ADAMTS18, DCBLD2, RASSF10, PEG3, NELL1, POU3F2, RBM15, RUSC2, SP6, CASKIN1, FAT2, GABRR2, NPAS3, LAMA5, LRP1, KCNA6, COL12A1, TACC2, SORBS2, BRINP2, MYH2, RINT1, KCNT1, NEB, FRK, DRG1, ATP8B3, SHANK1, EPN3, DMRTC2, MARCHF10, GCK, SEC31B, SPAG8, IZUMO1R, OTUD4, CASP8AP2, ALDH16A1, ADAM12, SLC5A11, PIPOX, CSF3, NAV1, NEDD4L, COL11A1, PAX5, CELSR2, MBTD1, LIG1, FMR1, NGLY1, DOCK8, ZAN, ALLC, SMARCA2, SMG7, KCNH3, DCHS1, ROS1, ASB10, CABIN1, LZTS1, PIGQ, PIK3R2, ADGRV1, MAST1, UTP4, PCID2, SUPT6H, MASTL, CYP4B1, MYO3B, SLC2A4, PI4K2A, ACSF3, LHX3, INSC, CDHR2, DCTN1, CAPN3, PROM2, SYNPO2, EPHA7, SLC16A9, CCND1, SLC6A2, RYR2, CNTN4, CUX1, CSMD3, IL10RA, TTC38, TYK2, PARP14, IKBKB, RPAP3, TAOK2, TECPR1, TG, ADARB2, MPP3, RIPK4, COQ3, PLXNA4, SULT4A1, UGGT2, LRRC28, H2BC13, CSPG5, PTPN13, RPE65, KRT36, SCN11A, NRXN3, WDR70, CLEC10A, CD177, IL12RB1, PCNX2, DOCK4, LAMA2, MUC2, CHRNA4, CREBBP, FAM114A1, PDZD7, DST, GAPVD1, RSRC1, GGT7, KIF26B, RNF112, LGI4, RADIL, GRID2, TNC, ANKHD1, TENM2, LIPM, CDH10, SH3TC1, ATP8A2, EFCAB6, PRPF8, MYO15A, RAB3GAP2, ZMYND8, SIPA1L2, HTR1B, ICOSLG, KCP, MYO1A, TOGARAM1, GABBR1, ASXL1, WFIKKN2, LZTFL1, ENAM, ACOX3, LAMA1, HMCN2, DHX38, OBSL1, ADAM23, MKX, CACNA2D2, CORO1B, TENM4, RTP3, PREX2, TMPRSS2, CSMD2, PCDH15, USP9Y, NOTCH2, FRAS1, FAT4, CEP164, DAPK1, SNED1, SPAG1, GRM3, NPY1R, MEGF6, CAND2, SPEM1, FBXL4, IGSF21, MYO18B, PDLIM3, SOD3, UNC80, MTHFD1, SLC26A9, MYO16, FLT1, NEU4, HTRA4, ABCA9, UTP3, PER1, RRBP1, ROBO3, GRIK1, TRIOBP, RERG, ARHGEF28, GATD3, CARMIL3, KMT2A, EXOC6B, TRPV1, MITF, CAPN9, PIEZO1, PTPN14, KRT6B, CES3, TTN, EHD3, MED12L, A2M, IGSF1, CILP2, ATP11A, FAM149A, SYT3, NR4A3, SPATA16, MMP24, NOB1, PLA2G4F, RYR3, ALPK3, DNAH11, MYH8, FRY, PCDHB2, WDR19, TTC28, DSC1, GREB1, CCIN, DNAH12, ZBTB39, MYO1B, MYOM3, HAND2, ABCA3, PCNT, SBSN, LENG8, SETX, ACSM5, CMYA5, ZFHX4, MYOCD, FASN, F2RL2, ADCYAP1R1, LTBP1, AGO4, LRRC37A, FREM3, SOAT2, USP45, GJD2, LINGO1, FGFR1, PKD1L1, MIGA2, SYNE1, CACNA1S, CDK12, LRP4, RFC1, FGFR2, CES5A, CUL7, DHX58, TRANK1, FAM53B, ALKBH7, DMKN, NAPRT, DAB1, SENP6, DHX32, VLDLR, NRXN2, GRAMD1A, CAMK4, SSBP3, PTPRE, GABRE, GRAMD1B, MAG, JAKMIP2, RGS14, PKP4, MAN2B2, COL4A3, FAIM2, USH2A, ABCA7, SLC2A5, SCN10A, MOV10L1, HPS3, TOGARAM2, MUC6, CNTN5, EVPL, MPP2, ANK3, OSBPL3, IL16, ACSBG2, KLHL5, NOTCH3, GRM4, ATP6V1B2, TAF2, PLCB1, NPR2, SLAMF6, UNC13B, NPAS4, FAP, ZDHHC13, CLCNKA, CTCF, PCLO, TP53, HSPD1, MDC1, DOCK2, CWC22

Column: NIHMS341990-supplement-10.xls-Shared_d42m1_H31m1-Unnamed_2
Caption: nonsense, 3 nonstop and 123 splice site mutations (Fig. 1a, Supplementary Fig. 3 and **Supplementary Table 1**)
Genes (483): USH2A, PDLIM3, DIP2A, SYPL2, LAMC3, GATD3, PPFIA4, TG, MITF, LAMA2, DLGAP1, SLC4A5, FAM111A, CSNK1E, COL2A1, LRP1B, KLHDC7A, NBEAL2, CUX2, DCBLD2, FANCD2, CES5A, AGRN, NPAS4, ADAM12, CNTN5, PIEZO1, STX3, DOCK3, MYOCD, GPR83, RIMBP3, NPR2, NID1, UNC80, DOCK2, TLN1, EXOC6B, GLI1, PRX, TENM4, CACNA1B, FRY, CACNA1C, SLC5A11, EPHA7, MED12L, SH3TC1, POLR1A, ZFYVE9, KIF12, MYOM3, CUL7, FBXO40, CILP2, KRAS, PCDHGA2, PKD1L3, PLXNA4, CSMD1, COBL, SORL1, ZNF423, OVCH2, PLCG2, EPPK1, TACC2, TTC28, CDH22, CDHR3, PKD1L2, CNTN3, SLTM, UTP4, RECK, CPN1, NAV1, LENG8, AFF3, HMCN1, KRT6B, CASP8AP2, GRIK4, PAPPA2, CABIN1, NRXN2, KCNK13, SUPT6H, METTL17, KMT2A, LIPM, HIVEP2, FAM114A1, SYNPO2, HAND2, PTPN14, C2, ANKAR, DCTN3, SLC6A2, PTPRJ, VLDLR, PCDHGA11, PREX1, TAF2, EFCAB6, CNTN4, SPATA20, NTN5, BCAR3, NUP210, POU3F3, ASPM, FHAD1, SENP6, DSCAM, CORIN, AGO4, EXTL3, RPE65, ACSF3, HAUS5, RHCG, ACAN, CWC22, NPY1R, FRMPD3, FMR1, NPFFR2, LAMA5, PCDHA11, AQP12A, IFT172, TMPRSS2, HEPHL1, RYR2, CELSR2, TECTA, PIK3R2, BMP3, BRINP2, ATP13A5, WSCD1, KIF26A, FBXL4, LAMA1, ADCYAP1R1, COQ3, ITGA3, NGLY1, RTP3, UTF1, GSTM1, MLPH, DCAF12L1, GUCY2C, SAXO1, ANGPT4, CNTN6, SEC31B, PTPRE, AIMP1, SSBP3, ADAM23, HKDC1, TCHH, ACO1, LRRC28, RFX4, ALKBH7, PEG3, SLAMF6, ZFHX4, SLC6A11, CDC6, TNC, PCNX2, DNAH5, ESPNL, TRPM7, ABCA7, STOM, DSP, PTPRZ1, STAB2, ATP11A, OTOG, MAP3K10, EVPL, MAPKAP1, PBXIP1, GRAMD1A, CASZ1, RSRC1, RIPK4, C4B, SORBS2, F2RL2, NTRK2, TESK1, IZUMO1R, SNED1, CACNA2D4, RSBN1, MELK, MUC6, TLE1, LGI4, COL5A3, CSF3, HMCN2, COL11A2, SVEP1, FSIP2, PKD1L1, GBA2, TTN, NOTCH2, SBSN, PARP14, AVPR1A, LRRC25, GABBR1, EPN3, ADARB2, VIPR2, RRBP1, UGGT2, KLB, NUMA1, DHX58, TAOK2, KMT2C, CACNA1E, TRPV1, CREB3, PTPRS, SLC4A4, FREM3, FLT1, MYH14, FAT3, PSMD8, GABRB1, PCLO, SMARCA2, PIGQ, CYP4B1, PLCE1, GABRR2, XYLT1, RIMBP2, GCK, KIF15, MRC2, SLC4A7, TLR5, CPNE8, SETX, PADI3, DNAH11, LHX3, ABCA9, PREX2, CLCNKA, KCNN1, AFF4, FAM53B, SLC15A2, MBTD1, CARD6, SPATA2, UBR2, IL16, MYO3B, TYK2, NMD3, ACOX3, SGSM1, MEGF6, CSMD2, NCKAP5, CFAP57, TRIOBP, CLPTM1, RAB3GAP2, ADGRV1, GPD1L, PCDHB2, EHBP1L1, MUC5AC, SLC2A6, ACSBG2, JAKMIP2, KCNH3, CLEC10A, GRIP1, RADIL, CELSR3, DIDO1, MKX, TADA2A, TTC38, DCSTAMP, MARCHF10, COL7A1, NEU4, HYDIN, TNXB, LRP2, MAN2B2, PI4K2A, AKAP3, UNC79, GAPVD1, CCND1, SPATA22, HCN4, KCNC4, IL12RB1, PCDH15, ANKHD1, SIPA1L2, GABRB3, MEP1A, DAB1, LIG1, FRK, MEGF8, SPAG8, EHD3, CUX1, UTP3, POFUT2, GP2, EPHA10, PTCH1, NRXN3, CSRNP3, RYR1, CAND2, NEB, RFC1, USP9Y, DLG2, NF1, INTS10, ATG2A, KCP, SPAG1, SLC2A5, DSC1, PLEKHH2, KCNT1, RHBDF1, KCNQ3, MYH4, PIGO, DCDC1, CACNA1G, ACSM5, COL4A4, DHX38, ZAN, NPR1, NME1, SNRNP200, CAPN3, KIF19, ALLC, LRRC37A, PKP4, DAPK1, MYH13, LRRC7, NAPRT, LIMCH1, NUP133, CORO1B, SOST, GABRE, PLCB1, NOTCH3, FAM149A, TP53, TECPR1, CDHR2, RASSF10, RYR3, CACNA2D2, MOV10L1, KBTBD11, CHRNA3, COL12A1, ARID4A, CHRNA4, PIPOX, SOD3, DCC, ALDH16A1, TENM2, SELENON, MYO16, SOAT2, IKBKB, SULT4A1, ROBO2, CREBBP, CAMK4, RINT1, HYOU1, ICOSLG, RBM20, RNF123, CACNA1H, CEP164, DOCK4, ROS1, CARMIL3, COL11A1, SYT3, PCNT, OBSL1, UBE2J1, ANK3, SCN5A, CIITA, PCDHB5, ZDHHC13, MDC1, SYNE1, ADAMTS18, ASB10, INO80, SLC16A9, CAMSAP1, LINGO1, DCHS1, POLRMT, MYH8, DAGLA, LZTS1, UNC13B, COMP, DST, MASTL, NR4A3, EPM2AIP1, CACNA1I, CACNG5, SALL4, ABCA4, SI, GREB1, PER1, ATP6V1B2, ISG20L2, OBSCN, FASN, CDH10, TBC1D4, SCN8A, PDIA6, RIMS1, MYO15A, CACNA1S, GRM4, ALPK3, MAG, CMYA5, RTN4IP1, LRP4, COG6, OTUD4, THBS4, SYNJ1, CNTN2, RUSC2, FGFR1, ZBTB39, KRT36, ADGRG5, GRID2

Column: NIHMS341990-supplement-10.xls-Shared_d42m1_H31m1-Unnamed_3
Caption: nonsense, 3 nonstop and 123 splice site mutations (Fig. 1a, Supplementary Fig. 3 and **Supplementary Table 1**)
Genes (397): RSRC1, NAPRT, DCBLD2, DAPK1, KCP, C2, MBTD1, CSRNP3, TTC38, ESPNL, MKX, RFC1, OVCH2, CHRNA4, ACOX3, MEGF6, ALPK3, RHBDF1, SETX, DNAH5, COL4A4, CDHR2, USH2A, SMARCA2, GLI1, RUSC2, HAUS5, CLEC10A, CILP2, EXTL3, PKD1L3, HCN4, TNC, SUPT6H, CNTN6, STOM, PAPPA2, CARMIL3, SSBP3, GSTM1, GRIP1, MEGF8, UBE2J1, DHX38, DHX58, SOAT2, SYPL2, ISG20L2, CACNA1I, PTPRJ, MAP3K10, CACNA1H, NEB, CNTN5, MAG, ZAN, LAMC3, AKAP3, LRP2, EVPL, GABRE, RTP3, RIMS1, UGGT2, RFX4, TBC1D4, POU3F3, ZNF423, CAMK4, SLC2A5, KCNN1, MARCHF10, TLN1, KBTBD11, MYO3B, SIPA1L2, COL11A1, DCAF12L1, SBSN, TRIOBP, FRY, NOTCH3, SGSM1, UTP4, CACNA1E, ACSF3, COQ3, THBS4, RBM20, TENM2, PTPRZ1, NBEAL2, PBXIP1, USP9Y, PER1, RHCG, NTRK2, MYOCD, SPATA22, MOV10L1, SLC4A5, HKDC1, KRAS, GRID2, ANGPT4, TLE1, ARID4A, UNC79, SELENON, MEP1A, DNAH11, GPR83, CDH10, PTPN14, PDLIM3, SYNE1, SOST, RYR3, EPHA7, FBXO40, ITGA3, PPFIA4, LRRC25, GREB1, ROS1, MYH14, PCDH15, MRC2, RIMBP3, ALKBH7, PTCH1, BMP3, ZDHHC13, NPR2, STX3, CARD6, IZUMO1R, EHBP1L1, FASN, SULT4A1, COL7A1, CEP164, MUC6, CPN1, ADGRG5, PCDHGA11, CAND2, NR4A3, KIF12, CDC6, KLHDC7A, CSMD1, ADAM12, HAND2, DLG2, MYH8, CACNA1G, ATG2A, KCNQ3, NPFFR2, CNTN3, NPY1R, CLCNKA, CORO1B, ATP6V1B2, LRP4, FBXL4, NPR1, NUP210, SLTM, TCHH, POLR1A, EXOC6B, SVEP1, CUL7, CACNA1S, MASTL, FAM149A, KLB, LIPM, ADAMTS18, DCHS1, CELSR3, SNRNP200, POFUT2, CLPTM1, KCNT1, OBSL1, CMYA5, GABBR1, GBA2, SALL4, IL12RB1, XYLT1, CNTN2, UTP3, ABCA9, GABRB3, EHD3, SCN5A, EPPK1, PCDHB5, ACSBG2, LAMA1, KRT36, AFF3, DCC, F2RL2, SLAMF6, IKBKB, LAMA5, KCNC4, CSMD2, DOCK2, ADCYAP1R1, LRRC28, DSCAM, PADI3, LENG8, MYOM3, MAN2B2, PCNX2, RPE65, SPAG8, ADAM23, HYOU1, FMR1, FLT1, TRPV1, TESK1, SENP6, HMCN1, CACNA1B, MLPH, LRRC37A, TADA2A, ROBO2, LRRC7, EPN3, GPD1L, SYNJ1, CES5A, DSC1, SLC4A7, KIF19, CSNK1E, TACC2, DST, GCK, PCDHA11, NTN5, DAB1, AGO4, RIMBP2, PRX, CAMSAP1, IFT172, COMP, DIP2A, CASZ1, CACNA2D2, UNC80, TTN, CUX2, VIPR2, NRXN2, GP2, RASSF10, PCLO, TLR5, HIVEP2, PLCG2, NF1, LINGO1, NCKAP5, SNED1, FRMPD3, SPATA20, TNXB, ANKHD1, ACAN, PI4K2A, AGRN, PREX2, CDH22, CREB3, TENM4, RAB3GAP2, ZFYVE9, PKD1L1, PCNT, ZFHX4, ABCA7, UTF1, LHX3, RECK, FAT3, RADIL, KIF26A, JAKMIP2, DCDC1, KMT2C, C4B, LIG1, CDHR3, NUMA1, MYO15A, TAOK2, NOTCH2, ALDH16A1, PIPOX, ZBTB39, OBSCN, OTUD4, SAXO1, AQP12A, SORBS2, COL12A1, SLC2A6, PIGO, CACNA2D4, MYO16, PKD1L2, INO80, UBR2, CORIN, ACSM5, SLC6A2, ADARB2, EPM2AIP1, HYDIN, FHAD1, NEU4, ASB10, PTPRE, GATD3, DOCK3, GABRR2, FGFR1, LZTS1, OTOG, CIITA, CACNA1C, RYR1, KIF15, TMPRSS2, SCN8A, ATP11A, SLC6A11, SLC16A9, RYR2, GABRB1, EFCAB6, SOD3, SORL1, FREM3, RSBN1, GUCY2C, PEG3, SLC4A4, AVPR1A, INTS10, PLXNA4, TYK2, UNC13B, DSP, PTPRS, PARP14, COL11A2, MELK, PIGQ, BCAR3, FRK, MED12L, ALLC, LGI4, GRAMD1A, FAM114A1, DCSTAMP, CYP4B1, FAM111A, NAV1, CASP8AP2, VLDLR, LRP1B, GRM4, POLRMT, ICOSLG, ADGRV1, LIMCH1, MYH13, PCDHB2, DCTN3, PREX1, CAPN3, DAGLA, KCNK13

Column: NIHMS341990-supplement-10.xls-Shared_d42m1_H31m1-Unnamed_7
Caption: nonsense, 3 nonstop and 123 splice site mutations (Fig. 1a, Supplementary Fig. 3 and **Supplementary Table 1**)
Genes (42): FGFR1, TMPRSS2, PER1, ARNT, PAX7, NR4A3, PTEN, TSC1, FGFR2, KRAS, HOXC11, NOTCH2, TFRC, LASP1, NF1, RET, MITF, TPR, NUMA1, MAF, TP53, KMT2C, MYC, NTRK3, CCND1, CREBBP, ETV1, GOLGA5, TET2, ERCC5, ATIC, EP300, SRSF3, PHOX2B, CTNNB1, ROS1, CDH1, BCL11A, FANCD2, MAP2K4, MYH9, CIITA

Column: NIHMS341990-supplement-10.xls-Shared_d42m1_H31m1-Unnamed_8
Caption: nonsense, 3 nonstop and 123 splice site mutations (Fig. 1a, Supplementary Fig. 3 and **Supplementary Table 1**)
Genes (73): CIITA, PAX5, FLI1, WRN, PAX8, PMS2, KRAS, PAX3, PPP2R1A, XPC, APC, MLLT6, MYH11, ATM, SMO, CREBBP, TOP1, XPA, NF1, ASXL1, BRCA2, SETD2, PDE4DIP, NIN, TRIP11, TMPRSS2, PBRM1, BRIP1, MLLT1, SRGAP3, NSD1, THRAP3, AKAP9, NOTCH2, KIT, BTG1, MITF, FUS, KMT2C, POU2AF1, BCL9, FGFR1, TCF12, HIP1, FANCG, BCL11B, PIK3CA, JAK3, DDX5, GNAS, MPL, LCK, FANCD2, JAZF1, CCND1, WAS, ERCC2, RBM15, ARID1A, ROS1, NR4A3, NUMA1, EGFR, MALT1, TP53, GAS7, TSC2, MAFB, BMPR1A, PER1, JAK2, CBLC, NF2

Column: NIHMS341990-supplement-10.xls-Shared_d42m1_H31m1-Unnamed_9
Caption: nonsense, 3 nonstop and 123 splice site mutations (Fig. 1a, Supplementary Fig. 3 and **Supplementary Table 1**)
Genes (16): CCND1, KMT2C, ROS1, CREBBP, TMPRSS2, NR4A3, CIITA, MITF, NF1, NOTCH2, PER1, KRAS, FGFR1, TP53, FANCD2, NUMA1
